Paper: PMC10104878 (part 5 of 99)
Source: Rummagene, which extracts columns of genes from supplementary tables. Genes are given as human symbols even where the study used another organism, and not in the table's order.

Column: 41419_2023_5788_MOESM3_ESM.txt--Unnamed_17
Caption: on five independent GBM expression datasets for all the human TFs [33] (Supplementary Table **S2**)  Supplementary Table S2
Genes (1057): SIX2 CTNND1 EFS PCMTD2 CSE1L TRAPPC2 MT1X GABRG2 SLAMF8 YKT6 CEACAM3 KBTBD7 ZNF227 BICD2 XPO4 SCGN EYA2 HOXB1 OSGEPL1 SUV39H2 BBS7 CYP2C9 MARK4 PDILT MSN PLA2G7 ZNF14 RPS15 OGFR PRSS12 FAT2 P3H4 LSMEM1 DCAF16 CCZ1B SPIN1 TMCC2 SOAT1 RNF139 ZNF135 VPS4B RSRC1 CRYBG2 LTBP2 SATB1 FCRL2 ACTR5 ZNF136 GPT2 GLS2 FAM131C DLK2 ITGAM COIL ACSM3 USP24 SERPINA7 COL24A1 COL26A1 USP21 EPB41L4A WNT3 EIF4EBP2 S100A5 WNT1 HCFC1 MIA3 MARK1 LYRM1 HNRNPD IL17F PUM3 CWC25 RBAK GPR173 HOXD13 DEPDC1B ZNF75A DOCK2 KIAA1217 CTNND2 HMGXB4 ADCY10 KCNV1 RANGAP1 FNDC8 ADIPOR1 AQP3 HYOU1 DEF6 ZMYM3 KIF6 ZXDB EML4 CDHR5 PRMT3 LMX1B MOB1B ZKSCAN1 CDK5R1 A4GNT FBXL12 SLC12A7 ZNF432 TTC22 CLSTN3 TIMMDC1 ZNF546 MAPK9 ACKR1 KLK1 SPDL1 GTSE1 APOB PDZRN4 ACTG1 MAPKAPK3 RASGRP1 CEACAM5 PYGL POU2F1 FGF23 RASSF6 TECTA HAT1 MMP25 ZNF587 BTBD8 VRK3 CCDC15 FRY RAB25 CCDC121 FRYL U2AF2 MED24 RNF183 PSMD10 CNGA3 TNRC6B DCLK2 GPR6 NGRN RBM42 IL37 MED25 INSIG2 DHX9 IFI6 OLFML2B ACTN4 SGPP1 SEC24C FARSB FZD8 ZC3HAV1L CCDC198 PRMT5 BOLA1 DUSP1 IGF2R MIER3 TRMT13 CCN1 HOXA10 TRPV4 HOOK1 POLR2D GPKOW CACTIN ZNF638 ZNF3 PLEKHG6 TJP3 SEMA4C ZNF85 USP19 F2RL2 BAIAP2L2 DLK1 ALOXE3 ZNF674 ZNF493 PERP NPAS2 LIMCH1 SNRPA1 LRRC27 RBM15B TRIM28 NIBAN1 CLCNKB PLPP1 CTIF EPHB1 TMEM255B UTP14C DAP3 WRN TTI1 EXOSC2 BBC3 DLX3 KLF9 ARL4D SSUH2 PSD TASOR BFAR TM7SF2 SRPX2 PCM1 LHX2 LUC7L3 MZF1 MYOD1 CDC25A CSDE1 RAB28 NUP35 ZNF335 GTF3C2 ZFP37 FUBP3 ZMYND11 IKBKB GLI2 FAM120A GCC2 MC2R MTR NOTCH4 ID4 DHX57 DIDO1 APOE PHLDA2 REP15 SLC6A3 TH TGFBR2 VMA12 RPRD2 PKN2 MAFK DBI GMFG CA3 VPS13D CNTN3 SSBP3 TREH NKX2-8 FOXK1 TULP2 SYT5 ITIH5 CAMSAP1 HACL1 ACTN1 ZNF100 MAMLD1 WIPF1 HIBCH TMED9 PROX1 FOXO3 SEMA4G NTN3 SRSF2 PNMT RBM10 NPHP4 GRHPR STX6 H2AC1 TEF H3-3A FLRT1 CDK5R2 SMARCA4 DKC1 NPAS1 LUZP4 PSMB10 CD7 NCOA3 CEBPB MAS1L IL2RG CRTC1 MAML2 GNG11 CNR2 GLYR1 RUFY1 MYT1L ST7L GGT7 SLC35F2 FOXA2 PRODH2 TM4SF5 TNF SLC52A2 EMP3 GPN1 TNPO2 CASKIN1 CAVIN1 ZNF419 KIFC1 TRIM26 MEX3C ARVCF IGSF3 SOCS3 PYCARD MED13L GET3 IRS2 ADD2 ALCAM VIPR2 MVB12A GRK6 GTF2I TUG1 ERGIC2 GPSM2 CKAP5 ZNF362 TMSB4Y DHX40 ITIH3 ARHGEF1 ESR1 KDM3A MRPS15 ZNF112 PRSS16 PHC1 PCNX4 PVR AQP1 UCP3 OXSR1 BTN2A1 AGBL5 ZNF10 EMX1 G3BP2 HLA-B KRT35 ZNF285 CCDC126 POU3F3 TRIM9 DHFR2 RORC SAMSN1 ZNF417 HOOK2 AJAP1 ATP10D MYLK SETD3 BET1L DNMT3L UBR5 TOR1AIP1 CRY1 CD1B SCAMP1 INTS11 C19orf25 TMEM80 REV1 TCF3 DNA2 SEMA3D ITPR3 SEMA3F GLRX3 EXOC3L2 PKP1 EPAS1 HSPG2 ROBO4 NIPAL2 RFXAP MGAT4C KCNH6 JCAD PABPC3 OR10J1 RAC2 PRLH NUSAP1 FAT3 GCDH MAGEA10 FNDC3B FADS1 SDC4 ZNF134 PDGFA PGAP1 KLHL1 BGN THY1 ZNF529 H4C7 CYP17A1 IQGAP2 MYL1 DES ZNF569 TBC1D4 SNX5 SLC35E1 AP4S1 CAMK2N2 SMIM29 ITM2B PHF3 PTPRA TCF12 CD3E KLHL23 PPOX PIK3R4 FGF21 FKBP7 KRT85 EGR3 KCNC3 TTC1 RTF1 COG4 RAB3B RPN2 HEMK1 KRT16 RASA2 DRG2 PAK4 ANKLE1 PIK3CD NPAT DNALI1 ZNF236 ZNF606 DUS4L PRPS1 SLC7A6 CORO1A UPF1 CBS ZNF528 ENAH URB2 FOXK2 REPS1 LCP2 FOXF2 BCKDK GAB1 JUNB SH2D2A PRR15L ZNF302 ZNF28 FBXW11 LYPD3 RNF6 COQ3 DCLRE1C PIGU ALDH6A1 TMEM170A KIN NUP153 IARS1 NBEA NETO2 ELP4 DOCK5 ZNF331 MEX3A GUCY2D CALB2 RHBDL1 SUSD4 DYRK1B ISM2 TLX1 APLP2 ZNF44 SNX3 ELAVL4 KDM4A POLR3F GYG2 DLGAP3 ASIC5 PGAP4 GSTA4 SLC5A8 RIC8B PLIN4 DSG3 STAT5A GEMIN4 TVP23B LAMB1 AK9 LSM4 SIGLEC5 FECH RNLS MTOR CNPPD1 IL1B PHIP MAP3K10 ZC3H11A GNG4 ATF2 DIS3L BNC1 ZNF250 ZNF140 NKIRAS2 HNF4A SNX16 MED19 MED22 SLA GJD4 CARD18 YJU2B GARIN4 GPS2 ZNF254 IL24 NSUN7 BMP7 GPR55 ETAA1 GZMK COL9A2 C1S SOX11 ERN1 LGALS4 ADAMTS1 CACNA1B SEC63 HEG1 CAMK1 PPP1R15A H2AC17 MAP2K2 ZNF491 MAP4K3 MLLT10 C8B TRIM15 G6PC3 FAM222B PGF ACTR1B A1CF CTNNBIP1 TMPRSS6 PLCE1 CHCHD6 HNRNPK PIK3C2A CITED1 SRSF11 NPEPL1 EYA3 RIPK4 IRAK1BP1 CIB2 ZNF444 TAFA4 OXT NFKBIB DTL ACTL6A CEACAM1 MED26 SLC17A7 ANXA10 FOXH1 IDE GUK1 LMO3 KDM6B SOX9 HEMGN LSS DKKL1 IFI35 CYP2U1 SKI DIO1 LRP6 CBLC ZC3H15 ZNF507 HOXA3 ASCC1 CDC42BPB CBX1 UTP3 PLIN3 XYLT2 OSBP2 OVOL2 FOXI1 PDE7B FAM184A IDS COG5 PACS1 SVIL SALL2 PABPC1 DDX42 UBALD1 MTMR9 TNFRSF8 KIDINS220 CHRNA3 HOXC6 OTP BLM MAGOH FUT1 SEC14L4 ZNF43 PLOD3 CX3CR1 RBM39 SOX2 ABL1 ZNF701 MYOF RAB14 PIGW SCRN1 BMPR1A BPIFA1 NOS3 ARHGAP26 PORCN KIF23 GRB14 SYPL1 FAM209A TCEA1 ACE PAF1 AADAC DDX49 QKI PTPN21 ATF7IP HOXC10 AKAP5 CSF3 PSME3IP1 ATP1B3 CTXN1 CLDN4 SMAD4 AEBP1 MEF2C PLCG1 SYNPO2L ABHD12B TAF5L REST DNAJB4 CSF1 ISL1 KLHDC1 RBM25 DCPS ZNF571 EPM2A NIPBL BNC2 DMBX1 SOCS6 YTHDF2 MAGEH1 FOXN1 MYCL GOLGB1 ACLY NPPC EPO CXCR4 ERO1A IQGAP1 FBLN2 SEMA6B EZH1 MAP7D3 ZNF480 PTAR1 IL1R2 ADGRL2 HAUS4 POLR1G SPRY4 GJA9 DCTN6 NEU3 TMEM97 BCL7A LARP1 ANGPTL7 RP9 CDV3 GPATCH1 ADNP COL4A2 EPHA1 ZNF184 MYL4 TRIM38 ELOVL4 GRHL2 PURG AFF3 PLCG2 ZNF500 THNSL2 PAX7 CDK6 PDLIM3 SUPT20H PRKD1 RPUSD2 CNP ABCG2 CTRB2 P2RX2 POLR1B SAP130 CNOT7 ZNF816 CHRM5 MYCN GFRA4 CENPK NHERF2 TPR UBL3 SBF1 TECPR2 ZNF175 ATP2C2 TMEM186 FBN2 BRCA1 ZNF267 HRC SLC35C1 UBQLN2 FHIT ZNF132 MCCC2 HNRNPUL2 POU4F3 MAK16 HMGN4 GRSF1 MMP14 CBL SLC25A40 CLIP3 UBE2C KEAP1 YY1AP1 TAOK2 EXOC5 ZNF609 EMSY EFNA2 TMEM40 SREK1 COASY ZYX MEOX2 CLCN6 FAXDC2 PPM1B RAB15 COX6A2 SNX15 ZNF230 UGDH DUSP5 ACTMAP RBM22 THSD4 DCX EN1 SCRT1 ABI2 SELENOV DUSP26 CDK5RAP3 DLX6 RALGAPA1 FGF22 RHOJ CASC3 MXRA5 SRRM2 MYH1 ZNF696 ATOH7 TIGD7 TIAL1 SOX5 ZC3H3 AZU1 ETHE1 BBS1 BIN1 RAB3IL1 CIMAP1D CXCR3 CDC50B ZNF682 TMEM121 ANKRD17 RPE65 RNF216 ZNF578 BRD7 KIF1B ETV4 GTF3C1 PDE4D SLCO5A1 HOPX PLXND1 SCAMP4 HIPK2 KRTAP13-1 JMJD1C SUSD6 CALHM6 SMCHD1 CHST15 ZFYVE26 FUBP1 ARNT2 SPAG1 EXTL2 FBXO9 MTARC2 PPIL6 NOP56 HTRA3 GP2 NKX2-1 AGO3 SNAP91 VOPP1 TCF4 KIF1A ZDHHC7 TET2 MAGI2 SLC20A2 MKNK2 GCLC ELANE GTF2IRD1 CST6 ARHGAP35 DAZL CALU TMED10 SIRPA GEMIN7 C20orf144 ZNF8 AR BDH1 RUFY3 GOLGA7B DDX11 PUS7 INTS8 OGN NR5A1 IRGC C6orf47 NSMF PLCB3 RALGPS1 ADRA2B TLCD3B RAB4B DRC2 RBM12 THUMPD1 ZNF471 SOX17 CHD1L UBXN7 SH3TC1 MORC2 PXN SMNDC1 RAB33A LUC7L ART4 GAS6 ULBP2 ATXN1 ARMC7 MYBL2 RPS27A KPNA5 TMEM70 STAG2 INAVA JPH2 UTP11 IL1RAPL1 LAD1 HEXB AMER3 OTULINL FANCL TRAPPC2B ARFGAP3 TAF1 PHF2 KY CCN4 CRYGN GPR27 CST1 LAPTM4B ESF1 GNAI3 KRIT1 ZNF552 AUTS2 OCRL SLC1A1 VPS37A ATP11A ZNF627 NHLH2 LTBP1 BSN MAU2 SLC9A6 DMTF1 SGK1 PRP4K GNL1 HIP1 SLC17A2 EN2 ZSCAN32 SCAMP2 HNRNPCL1 CCDC167 WDR46 EHMT2 ARHGAP5 SAPCD2 SPATC1L LRIG2 PRUNE2 FAM111A IPO8 NR2F1 ZNF117 DENND1C MAST3 BCLAF1 TSSK1B SS18L1 EPB41 MTHFSD AAR2 CXXC4 RWDD2A NBN LAMB2 SERPING1 VPS9D1 DNMT3A KIAA0319 FCGRT B3GNT2 COL13A1 SLIRP DAPK3 HIC1 AKR7A3 MEX3B PARP15 CARD8 TRA SCD5 ACTN2 GATA3 LRSAM1 CLEC11A ENTR1 MRPL28 ZNF217 CLIC1 CEACAM6 MALSU1 CHD7 BLTP1 ZKSCAN3 KLF15 STAT4 THBD FAM13A STAB2 ADNP2 MAP10 SPEN LIN7A XK SYDE1 SLC35F1 PIK3C3 CNTNAP1 ZNF107 MTPAP IRF2BP1 HORMAD1 CCDC85B TMEM47 KIF14 PAPOLG

Column: 41419_2023_5788_MOESM3_ESM.txt--Unnamed_18
Caption: on five independent GBM expression datasets for all the human TFs [33] (Supplementary Table **S2**)  Supplementary Table S2
Genes (1053): PLIN3 MTBP KRT3 E2F5 MIA3 DMC1 ESPN KRAS GBE1 REV1 UNC93A PURG ZNF562 DAAM2 TEX36 TCAF2 SMARCA4 IGLL1 ADAMTS9 MYH13 RRP15 KIAA1549 TGOLN2 SH3BP4 RNPEPL1 SCAND3 MIP ZBTB32 PRICKLE1 DKKL1 ZNF407 MRPL46 IRX4 CCDC102B KCNAB3 ELAVL4 LRRTM2 GPR4 ZNF154 ABCE1 SEMA7A CYP2D6 PRNP NUP160 LAMC3 CLIC5 ZNF254 TBK1 SKIC3 CKAP2L CCNA2 RAB3GAP2 DDX52 FGF22 MRPS18B FAM111A DPYSL4 TNNI3K CD151 FAM110B DCT ING4 LRRC47 EP400 CD84 JUP NCOR1 LHX1 GPER1 ZNF446 FMN2 DES PLK3 ZNF215 SOWAHC NLRP10 TTF1 STXBP3 TANGO2 ADGRA1 KDELR1 MPP7 ZNF345 AAAS ESRP1 COQ3 SASH1 TRAPPC14 GCDH ADGRA3 SLC16A1 CBLC PAX2 ID4 CYP3A4 GADD45A OPRM1 C10orf95 RAD54L NIFK NCOA1 EDC4 GPR78 NSMF B9D2 ANXA2R TOGARAM1 ARL4A NTN1 PXN DYNC1LI2 MAP3K1 MRPS16 AEBP1 PHC1 FAM111B DHX16 TMPRSS4 CHI3L1 ZC3H4 CRCT1 SPINT1 RIPK4 TULP2 QPCT DENND1C WASHC2C TNFRSF8 CACNB2 CEBPB DORIP1 CHD1L NPPB DAPK3 CASKIN1 RUFY1 OXSM CELF4 SYDE1 MEN1 ZNF181 CST4 GRAP2 CCK ADAM20 ERAP1 PEA15 EGF NSD3 AGPAT2 TPMT HLF MVB12B LAMA3 EFNA5 KRI1 DUSP2 INPP5E FGF23 RHAG DDX49 RAD9A LAP3 ERICH3 CCDC144A MCCC1 DGKH UBE2O F5 PKP3 CASP3 RSRC2 DHODH ABHD17A BCAT1 ACTL7A PRICKLE3 PKIG FOXC2 ZFC3H1 ANKS1A AMN SH3BGRL2 TH CELSR2 RBCK1 TRAM2 ANOS1 H3-3A SFN AKAP8 FAM117A COBLL1 CCP110 NEUROD2 LOX DNPH1 SRRT ZNF117 PPAT NUP205 NTF3 ACOT13 KIF14 EVPL FAM193A FADS2 HFE SLC25A42 BRPF1 NCOA3 SHC2 EIF2B3 ELF4 ZNF132 ADD3 CHRNA4 EVX1 MYL6 CALD1 MAP4K5 ELMO1 TRAF6 ASNS TTC21B PKD1 CCDC17 KRTAP5-9 IAPP ZNF235 RNPC3 HOXC10 HIPK1 TYR NPAT PAM MYO15B ZNF222 PRSS38 FBXW9 SF3B3 SETX PIK3R1 DMRT1 HSF2 TMEFF1 DENND4C CDK8 TRAF3IP2 SLBP LRRIQ1 PHLDA2 RARRES2 CBX1 NSF ATAD3C PLD2 CCL22 TM9SF1 SYN3 HNRNPA3 MYCBP2 TBX4 DNASE1L3 SHPRH CLN3 ZNF555 ADNP LAD1 ECD ARNT GALM MYO16 LMO4 CRAT CCDC106 SLC7A6 PPP1R10 SYN1 DUT OAZ3 ZNF615 RGMA EDEM1 CHGA CD79B MAK16 ZNF426 PAFAH1B3 DNALI1 FAM163A ADGRF5 ATP8B4 CEP152 SERPINF2 ZNF140 JAK1 TAX1BP3 CRTC1 HOXD3 RXRG LIMA1 ZNF524 ECPAS AMBP SGTA GPX5 TAF5 RBBP9 UNC119B SNAI2 KAT6A TAF7 SRSF1 INAVA DIP2C ZNF300 SETD6 PHLPP1 CLPTM1 KPNA5 RBMS3 SDCBP TNFSF12 ZNF304 ZNF419 CXXC1 ACACA LCP1 GTF2I OR10G3 MSANTD2 FBXO17 DRC5 TMPO MMP15 KRR1 KRT37 LARS1 PBX1 FAM89B MDN1 JUN PES1 RABAC1 RRP1B SEC63 CTNND1 CD3E CRYBB3 BORCS6 PGAP1 PIGT NDC80 CAST ZFR PRPF31 NBN EDRF1 MSH2 STAG2 KRT14 KIAA1614 RABEPK TMPRSS15 NXT2 INSL4 SOX21 PTPN6 ATN1 MSC MEX3A SOX11 LPCAT4 GFOD1 HCN3 TAGLN SNRNP40 KPNA6 ZNF112 DOLK CRISPLD1 FBXL12 ZBTB16 HIF1A ANKRD17 VEGFC PROZ LIF DOCK2 GAS1 FOSB SLCO5A1 TBX5 CENPB DNA2 DLGAP3 RBM12 TAF2 PSAP KANSL1L MYO1F MICAL3 AP1S3 BMP7 TRA2B ARMC6 MTMR9 AAK1 PARP11 TNFSF4 RBM15 CNTNAP2 TMEM158 HOXA6 UBE4B HCN4 ZNF408 GSTA4 DESI2 HNRNPUL2 WFS1 PRSS50 TRPM2 SLC6A1 HNF1A H3C2 BDKRB1 FLII ACTL8 TRIM46 BAZ2B ANXA5 UPK1A HOXA2 ELAVL3 ZNF146 UBE2S DDX1 ADH6 LYPD2 TCF3 KLF9 SS18L1 DLL3 FSAF1 RAD51 RYBP CKB CYP7A1 SUV39H2 HJV SLC38A5 STK38 P2RY1 AKAP13 HIBCH DLGAP4 CENPM THYN1 PTPRT SPATC1L DSEL HLA-C TRIM28 PPIC HOXD11 ADGRL1 PPM1E BAMBI FARS2 SNTB2 ZNF14 NKX2-1 BRD4 MED13 TBX2 DSCAM PQBP1 GDF3 BPTF OR2C1 RIN1 NRBF2 KLHDC7A RHBDF2 ZBTB34 TATDN2 H3-3B ZNF227 TIMM44 RMDN3 F3 RAD17 GRK3 RPL3L CREB1 HLA-A FLNB EXOC8 ZNF184 CNIH1 SUPT6H SRGAP3 POF1B TOMM20 CYP2A6 LHX9 ZNF133 TAS2R10 APPBP2 MAP2 SPTA1 RBMXL2 GPR137C PRRC2C RIC3 FRMD1 SMYD1 CDADC1 THOC6 ATP1B2 MYH2 SARS2 SPI1 CCNL1 RASAL1 FNBP1L SYN2 MVB12A FMO5 ZNF217 SNPH XPO7 MGAT5 ZNF665 DSCAML1 ZIK1 TSLIG3C C22orf31 BCAM FLT3 SMAD5 ZNF347 PCP2 ZNF596 NMRK2 VPS16 OR6B1 TGFBR2 BORA COL5A3 GALNT4 ALDH6A1 ABL2 PRCC KIAA1328 NOVA1 SHTN1 CHRND SAMD13 TRERF1 KRT80 CPNE9 BACE2 CDC42 ELAVL2 CNR1 AHNAK MEOX2 NFIL3 BAG2 AGR2 KCNIP1 FSD1 ZNF510 CACNG3 SMO AKR1B10 TRIP11 SNAPC4 SRSF10 ZNF136 APOF RAB7A GFRA4 NBR1 MUC16 SRSF11 CEP164 SEC16A GARIN3 ZNF567 IRAK4 KIAA1958 ZFP2 SOX4 CEBPD PHF8 CEMP1 CCDC97 CAMSAP1 GIPC3 SNX10 MT2A HES6 TAF4 NKX2-2 ZCCHC8 ELOVL6 POLR2F PCSK5 CHRNE ABLIM1 ALPK3 FUT6 RND3 SMARCC2 ZXDB AQP12B VPS13D KLHL35 HOXB3 IDH1 CREBBP HOXC5 NFKB1 CLEC1A PDSS1 SIRPA SFMBT2 SSX2 ZEB2 GOLGA8A ARMCX2 PLA2G2F IL15RA PSD4 GAR1 CSPG4 NUP133 MTERF1 TMED1 CCDC71 RXFP4 CEACAM5 PFKFB3 RAF1 ZNF467 NANOG SENP7 HOXA5 MANEAL ETF1 BLNK CPB2 CIAO3 PRRC2A FPR3 SLC25A44 PUM2 CCL13 NLRP3 LAPTM4B SNX27 TMEM156 ACVRL1 CREBZF RBM42 EXOC3L2 STK11 SCML2 CDK12 SNX11 H4C1 CLCN2 ZFP36L2 KLHL13 TMEM127 REV3L LGALS3BP FCER2 GABARAPL2 RALGPS1 KPNA4 KDM4B NAV1 PATJ CTAGE6 MCM3AP KHDRBS2 AMOTL2 SRC PTAFR MTOR WARS1 SSX3 ZNF843 TINAGL1 RNF185 C20orf144 POLDIP3 HIC1 PDE1B CHTF8 ABCG5 DDX28 TRIM6 ACTN4 BMP5 CCDC181 RFX2 SNRPA1 CCNT2 CYP21A2 DDB2 HAT1 TNRC6B VRK3 PSG6 DHPS ZKSCAN1 OTX1 MAP3K13 OTUD6B NT5E TMPRSS13 FOLR1 TBXAS1 GOLGA1 ZNF273 KLHL7 CASP8AP2 TRIB2 TRMT112 SATB2 LAPTM5 ADAMTS3 PRSS8 PKIA IL17A SAP130 LIFR GNRH1 RAB33A CCDC88C UBIAD1 TNFSF9 TANC1 NRF1 LUC7L2 CYP1A2 TAF1 PYCARD GHRHR RBPJL PELI2 OGDH POLM LRRC1 SMCHD1 RIC8B FOXG1 AP1B1 KIF13B ERG ERCC6 DLX1 SERPINE1 SPRY4 PRKD1 GABPA TNPO1 ANKRD13B STX6 NR4A3 TBCC APOOL ZNF701 MECP2 ALKBH1 PRODH2 RBM28 PGD CRP ADAMTS13 PI4KB ITGBL1 DDX27 ZBTB11 COL1A2 IGSF5 NIPSNAP1 CERS2 CER1 FAM222B PPP2R2B OPA3 NES KMT2A CGA TRAPPC8 ELF5 SENP6 ING3 ZNF43 ZFP36 TMEM53 TMEM255A QTRT1 IPO4 ZNF34 PLEC GJC1 DCLRE1C ARHGEF26 CRB2 PARL SERPINB4 CRHR2 CSRNP1 BCL7A AFG2B ITGAM MAGEB2 PCSK7 ANP32B APOB GALNT13 SLC6A4 LDLRAP1 DUSP15 MBL2 SLC52A2 HMBOX1 OTUD3 CEP126 DAAM1 UTP14C FSTL4 SLC12A7 KCNJ9 DNAJB5 RAB11FIP1 ADRM1 RFX3 SLC18A1 KDM6B TMEM35A FAXDC2 ATAD5 CIDEC MS4A3 SNRPN FA2H GRIK1 FBXL17 OLIG2 TIA1 ZNF557 ARAP1 TRIM52 FN1 BEX1 GLRB SSTR3 BATF2 TRAPPC2 KDM1A WNT3 NOS3 MORC2 AIF1L JMJD1C TRIM24 TSPOAP1 RBMX CRKL TAF1B IKBKG ARID4A ZNF33A PPP2R3A MLNR GRB7 AKR7A3 ZNF134 CBX7 SLC25A31 ITGA3 NEK10 MLLT11 PTPN12 TMEM126B RBM12B PPP2R5E ABCB11 ORMDL2 PLAAT3 PPP1R12A ZBTB20 ELP1 DUSP1 TBC1D9 RAPGEF3 CBFA2T2 AZU1 COCH SLC4A2 HLA-B CAPN7 PLXND1 METTL3 ZBTB33 TPSD1 MBTD1 RNF25 HOXD8 PNLIPRP2 CSNK1G3 SPIN3 ZNF12 KLRG2 DMWD DRD2 FCRL5 RAC3 RNASEH2A RNF144A CALB1 EMP2 PPP4R1 TMPRSS6 MEIG1 BMP2K LIN9 PPP6R2 EDEM3 KATNIP ARPC1B GLCCI1 HOXA1 COIL C19orf25 IRGC PRPF6 NFATC2IP JAK2 DENND2A MFF SEMA6A ARHGEF18 EPCIP KIF27 SECISBP2 P3H4 MYOD1 POU4F1 LRP6 FNDC7 VPS35 MAP2K3 IRF2BP1 SEMA4G C1S APOLD1 HK2 MTG1 HOXA4 CAMK2N2 CIRBP ACSL3 CAMK1G CFAP65 ZSCAN16 P2RY14 TIE1 HPRT1 HUS1B PKDREJ DNAJC4 GUSB ZNF282 SF1 KDM4A CIB3 ATP8B3 INPP5B ORC1 TRIM31 ATG4B SOCS6 THG1L FNBP4 ZNF671 NUP153 CRMP1 ACSM2A RBFOX1 BLK ACSL4 BICRA PHKB ALG11 ZNF320 ALOXE3 FGB ABI3 GPATCH1 ARHGAP12 SLC2A2 MYH1 DTL SERPINB7 ATP2A3 HEPACAM CSNK1G1 GRWD1 DHX8 OVOL1 HTATSF1 SIRT1 C1QL1 RGS14 PAF1 RCC2 PDE6D CELA2A FOSL1 BCAR3 HDDC2 ATAD3B LIG1 PKP2 RAB3IL1 DCP2 NR2C1 SCAF4 BCAN CLN8 PDCD1 SLC17A1 FYN CELA2B RARB ARHGAP1 COPS7B CUEDC1 A3GALT2 TAC3 DLG5 MED9 LTBP2

Column: 41419_2023_5788_MOESM3_ESM.txt--Unnamed_19
Caption: on five independent GBM expression datasets for all the human TFs [33] (Supplementary Table **S2**)  Supplementary Table S2
Genes (1069): ADAMTSL2 IFT52 GAS1 SOX11 TRRAP COIL HAUS3 TGM3 DCAF6 EFCC1 TRAPPC8 SIT1 UBXN4 ALDH3A1 KLHL14 FOXH1 GRIK5 FOXN1 USP7 LILRB5 MBNL2 BMP7 TMEM44 DUSP23 ZPR1 GRHL2 POLR1B SLITRK5 OR2H2 ASNS RADX ZNF14 ANKRD28 IREB2 BRD4 KIR3DL3 DHPS DIAPH1 AMER3 ZNF155 TPD52L1 HDHD2 GJC1 NFE2L3 TBX1 RDH8 E2F6 MAP3K15 PMS1 RANBP17 SOX4 HIBCH MGAT4B HOXB4 FAM181B AKAP1 RNGTT FHL1 MTAP BCL2L10 MCF2 FCHO2 ARID1A ATXN3 CADM2 TNPO2 NLGN2 MED17 PDX1 MTNR1B MIB1 DLGAP3 KCTD17 WSB2 GTF2F1 ZNF331 ZNF337 RASL10A GP2 CABIN1 SRSF7 MPZL2 RPS24 GGT7 NKIRAS2 OR51I1 ALOXE3 BACE2 HLA-E KCNN3 ACTL6A FOXN2 PMS2 ERLEC1 BTN3A1 ADGRA3 PDE7B HOXA13 ADGRB3 UNC5CL PLXNA4 LTBP3 TCF3 IRF2BP1 YJU2 TEX10 P3H1 TRIB2 DACT3 AKT3 ENC1 SETDB1 UTP14A H1-5 ADCY10 NR2E1 PARP6 PUM1 ONECUT2 H2BC15 ARL4A NUP54 NMRK2 ZNF419 EPHA10 TOR1AIP1 PRODH2 CXXC1 TMEM116 DAAM2 ZNF180 SCARF1 ZFPM2 FBXO46 CCZ1B MRPL32 TADA2A MTERF1 SLC4A2 ZNF254 MOG CEACAM1 MDC1 MAU2 ADAMTS12 FANCC H2AP ACSL5 SGF29 PRR15L FTCD MZF1 CHL1 MIS18BP1 SRSF2 MAP3K7 SECISBP2 PRNP CLIC1 ACR ZDHHC23 AKR1D1 IFT140 FBXW9 CLEC10A ARHGEF10L NEIL1 ZNF282 MMP9 TMPRSS4 MYL4 ESRP1 TTC22 DYRK3 ADGRV1 MTMR3 FOXA2 DRP2 RAB5B TSSK1B PABPC1 RBFOX1 RNF115 CBLC NGLY1 CARD10 BAG5 KDSR AGFG1 ROBO2 MELK ZNF12 SLC29A3 CEP128 CEBPA GALNT11 RGS17 ZNF581 GALNT3 ARHGAP1 TADA1 ZCCHC12 CYP24A1 ATAD2B TUBG2 ARHGEF15 ZNF571 PARP1 MARK4 ZNF600 C3orf70 ZNF143 AGAP1 RSBN1L LIAS CTRL FAM184A KAT6A GRAP2 TRIM37 PRMT1 NUP205 SEMA3B GPR6 CST8 PTGDR CALCRL INPP5B ANKRD17 DAPK1 RASIP1 PCDHGA8 FGF21 RFX3 CARMIL1 CMTR1 GATA1 ENTPD4 RPGRIP1 FMO2 ZNF432 PRAMEF8 CGA CACNA1H TLCD3B CRCT1 CDC42EP5 DNAJB5 GJA4 STXBP5L ZNF211 KCNJ8 MYBPC3 PLPBP CKAP5 CEP250 ITGA5 BCL2L12 SH3BGR HOXD11 ARL3 SLC2A2 FKBP8 STH CLEC3B ZNF260 DNAI2 CNTRL AFF3 FNBP1L CYP3A43 TUBA1B HDGFL3 PKD2 TRIM31 SETD5 NPFFR1 HNRNPH3 PCNX1 ODR4 FGF5 SMARCB1 SLC10A3 GPR22 TUFT1 CBARP MARCKSL1 CCNJ PRRX2 GIN1 TFPI CEBPD PRPS2 RNASE9 GPR137C SOX9 FAM9B QTRT1 TENT5B MAML1 POU4F2 SRSF4 FOSL1 KERA PITX1 TLE1 COX7A1 KBTBD2 IRF2BPL RGS5 F2 FCMR ABCC2 ARSB BAZ2B ITGAM ARID2 C1QL3 CITED1 HOOK3 PYGL PALB2 DYNC1LI2 TFE3 RAD17 SLITRK2 KRT72 ICE2 INSL3 DDR1 CCR1 DZANK1 ZNF350 CTDNEP1 H3C4 COBLL1 EPS15 ZBTB33 NFYB EPS8 TST UBA6 SLC7A1 IFITM2 POGLUT3 IQCE SP2 INHA IWS1 CCDC12 LSM4 PRDM14 IRAK4 MCM2 CCAR2 SINHCAF GNAS MED22 BPTF VPS13D ULBP3 MVB12B KIAA1958 UBE4B PRR15 KCTD20 SUZ12 CNPPD1 DLX6 ZNF507 ARAF DROSHA DDX52 RBM12 ZNF154 RPUSD1 CNOT7 ALKBH4 HOXA2 HOXA7 CAV1 KDR LDLRAD1 CILP2 TAF5 KMT2A MED27 FBXO21 CDK5 PARG TAF1 KAT2B NCAM1 LRFN3 GNB5 ARL8A MAB21L4 BRF1 CD63 CNTN1 KLF11 KLC4 SNX27 GARIN6 SPEF2 CAND2 CASZ1 RAD21 DNA2 MPHOSPH9 TRIM24 VAMP2 YWHAB BCAM ATOSA DNAL1 PGBD2 OSGEPL1 VCPKMT FXYD3 ANAPC7 MZT2B CKAP2 HMG20B PARP12 DOCK2 TNKS CCL17 KLK8 CCDC85B ZNF573 MAP2 MAFB CIRBP BHLHE23 ANKRD34B HOXB13 AMOT EXOSC8 GAS2L1 FCGRT MED1 GPSM2 ATP10D PAX2 ATP6V1B1 RASD1 EPHB4 BLK STC2 E2F3 ZNF134 BRPF1 SLC17A9 NUCLEOLIN DDX39A FOXQ1 TEX15 EFCAB14 ZNF682 CTIF AP1G2 CDH17 CHRND ZKSCAN7 TNFSF15 NOLC1 NHSL1 PROX1 ELL GSX2 LIN37 LARP1 SQSTM1 FGF20 PLPP1 TP73 DPH3 LAIR1 DCTN1 FOXG1 OR4D5 MRPL1 PLK5 CRYGC SAMD5 PTPRG SCYL3 FUZ HOXA4 TMEM255A CMTM4 BCO1 ALDH1A2 HCFC2 ZFYVE9 TUBB GSTP1 GPR4 LARGE2 S1PR3 RCN3 RRP15 THOC1 ADAM9 IL23R REV1 TNFRSF4 SRF GPX2 SPRY4 CETN1 RIT1 EPM2AIP1 SSBP2 ANKS1A LHX1 ALPK3 CACNA1E CISD1 CCN1 CLTA LIF TRIM14 G2E3 RORC MKLN1 ADAM20 PSMF1 ARVCF BET1 LY6G6C ZSCAN21 HNRNPA3 E4F1 KPNA6 PPT2 DCBLD2 ZSCAN16 AGO4 KIF20A HOXB9 KITLG DSP TRIP10 FBXO11 CEP192 PSMB10 PHKB C3orf52 PKN1 MTNR1A KHDRBS1 NTN3 SSX2 USP4 SFSWAP SNX16 TERF1 CHD7 TIMM8A GSC2 ADNP2 ZNF285 POU3F2 ZNF43 STAG1 TCF4 TRAPPC12 LRRC25 HIVEP1 GAA ADRB3 SBF1 MYCBP2 C10orf62 XRCC5 NFKB1 WASF1 FANCI SP4 INPPL1 TARDBP KRT86 ZNF674 SPSB1 LRFN4 DRC4 MKRN3 CEBPE LENG9 BHLHE40 CKMT1A FMC1 ASF1B KCNT2 GPRASP1 TMPRSS6 CENPC THNSL1 RPH3A ZNF510 NPAT MED24 TBC1D8B UBE2E3 ZNF343 MINDY2 NPY1R LPIN2 CCIN TANGO2 BOLA1 GALNT7 TTC17 ZNF225 AGO1 CTNND1 PRICKLE3 UBE2K ADAMTS7 CCDC66 KLHL12 CPSF6 NKTR DUX1 WDR45B TTK ETS1 CAMK1G SLC7A5 IPO9 MINK1 PACSIN1 MYO1F FGA ADGRA2 LUC7L2 ZNF780B SNRNP200 LAMA5 ZBTB6 CYP27B1 P2RY1 GNL1 FCN1 ALDH3B2 FGG SENP6 TOMM34 PLAU LAMC2 PTPRZ1 BARX1 LRBA DLX1 BTNL8 CEP68 AP1B1 FBXL12 MKS1 TEFM NEK1 SLC1A2 SNX15 TDP2 KCTD15 PODXL2 NOL4 P2RY2 SH3RF2 EGLN2 TP63 UCP1 ETS2 ZWINT ATP1A2 SMIM12 GABRG3 TBX19 ZNF235 TULP1 CDH2 AP4M1 SDAD1 TGFB1I1 CS CDK2 DRD2 CCDC144A TMEM200A TXK CHD2 EXTL3 CCNE2 AIP IFFO1 SNRNP35 CORO7 YWHAE GPATCH4 FBXL7 IL1A PIGK NLRX1 MYH2 MAN1A2 MSRB2 WRN CDK10 PSIP1 POGZ ZNF230 RACGAP1 ZNF407 GXYLT1 ST8SIA2 ADAM10 OTUD7B KLRG1 CASK BSND MTFP1 SSX1 CCDC15 DNMT3L CASKIN1 CYP4F8 MYOG OAZ2 TFCP2L1 LEPROTL1 SMARCAD1 ACTN3 GADD45A RNF38 PNISR ZNF146 CHCHD3 B3GNT7 RNASET2 MMP16 CDH3 TNC CYP3A7 PURA TAF6L MMP14 ECT2 ATP7B VIPR2 CEP164 CD79A ORC1 SH2B3 ZNF232 AZU1 C21orf58 SOCS2 ZNF615 TRAPPC14 CDSN CYP7A1 GRK2 FAM174C COL8A2 NR5A1 GPX7 CALCOCO1 TMCC1 GMNN HOXA6 CYP3A5 DKKL1 ZNF195 GPR17 PAPOLA WDR35 FBLN2 SH3BP4 TNNI1 ZNF638 BCLAF3 RBM7 TRIM10 SLC9A5 FSTL1 ZNF592 ARPC5L GGCX HARS1 TMEM132B FAM193A DRAM1 HAP1 REPIN1 PRKAR2A AFDN ATF7IP2 THSD1 VDR SQOR HFM1 PTPRU SPIN1 PLEKHA1 TLX1 SOD2 SENP7 EXO5 DNASE2 ALDH3B1 RNPEPL1 ZNF530 RHOT2 KLF6 APC2 NOS2 LRP12 ZNF574 TRIM28 ATN1 RNF125 ACAD8 CHGA FRS3 EMSY MDN1 MTUS2 MTA1 HBE1 CFAP410 COA3 PEAK1 OTP CDYL DENND1C C1QTNF8 KIAA0408 FBXL17 CPT1C PPM1D DUSP26 DDX17 TTPA UPK1B CFAP65 UXS1 DTD1 KANSL1L SMAD5 LRRFIP2 CUX2 GPR161 KDM7A GTF3C3 ZNF415 LAD1 SLC17A7 SLC2A5 ACACB CYTH2 MCF2L CRYBG2 FYCO1 NISCH NBL1 PMEL SLAMF8 RPS5 TNRC6B EPHB1 KCNT1 MAPK10 ZNF44 SOX2 ZIM2 GCDH HES1 SSH1 TYR RYR2 KCNE4 PGAP1 ZNF416 ZNF671 CDC34 CYTL1 S100A10 EPCAM OTOF ZC3HAV1 XCL1 IL22 KNG1 DYRK1A ZNF468 SMARCA2 RPAIN NPTN PPP1R10 PTPN4 TOP1 PDE6G SMO CALHM5 SASS6 BASP1 OVOL1 GLI3 MTG1 EDRF1 MBD5 CEBPB ZNF132 ZFHX3 LAMC3 ZFP36L2 HS3ST3A1 LYPD5 BZW1 KIF23 EPAS1 C2CD5 ZNF500 RBMX EN2 EFNA1 SIAH1 PPP2R1A EMX1 CCND1 CARTPT DDX53 NEK8 RANBP10 TFAM FGF23 SP140 RBM28 TMEFF2 GHRHR TNPO3 PHF10 PTGS2 NIPSNAP2 KIZ B3GALT1 ZFYVE21 HMGCS2 CD34 ADGRG1 SFRP2 MRPS11 CLDN17 UBE2O DCT DUSP15 GPATCH1 ZNF175 CEP70 ZNF599 EHMT2 SPEN GRIA2 STRA6 ENAH PRM2 CCDC106 RALB PHLPP2 EEA1 DAP3 CARD8 NXN PPARD PANK3 TGFBR2 CD300C PITX2 CANX PAX5 GOLGA3 MUC5B CCDC88C KCNQ1 NOX1 ZNF345 STIL TMEM255B PGRMC1 NLGN1 FEZ1 IDS GEM MR1 FCRLB OR11H12 HAAO CMTM3 CCDC70 CH25H ANKFY1 RIPK4 PRX KCNJ12 FICD FLNB LYSET EGR4 SEMA6D GNB1L TIA1 CEACAM3 RNF170 HRK FSCN1 MEOX1 HMGA2 WRAP53 COPA ZMYND10 FAM199X BUB3 CRYBA4 BAZ2A NFX1 DMXL1 SPIN3 CAPN10 EEIG1 EIF3A PHF14 HNF4A SRSF1 ZFP36 PRKG1 MICAL2 KLHDC8A TH CFAP206 DET1 CTTN PDZD7 DNM3 SLC4A1AP MTHFD2L SEC31A DIPK2A LSM14A MTARC2 PELI2 ZNF473 NELFA SCUBE3 KCNQ2 BAG4 WSCD1 TLN2 TAAR5 RALGDS DDX11 DUS4L ZNF318 SLC16A2 ZNF420 FGFR4 PSTPIP1 FAM222A

Column: 41419_2023_5788_MOESM3_ESM.txt--Unnamed_20
Caption: on five independent GBM expression datasets for all the human TFs [33] (Supplementary Table **S2**)  Supplementary Table S2
Genes (1049): RASSF6 DROSHA HDAC2 HSD17B8 SOX4 GZMM AXIN1 USP6 C1orf116 CCR5 GRK2 ELMO1 P2RX2 USP33 SART3 MED17 STK11 TEX36 ELF2 ASIC1 SC5D BCOR ZNF12 RBM22 RNF213 MRPL16 MCFD2 ARPC4 NDUFA5 DDX46 FAM168B RAB17 SLC30A9 PCDHGB3 CPT2 NDUFA7 KCNK15 SLC24A1 FUT9 GSTA4 MSRB2 MED13L CCNK C10orf95 TIMM8A DUSP9 HERC2 G6PD SLC7A5 AVPR2 CD5 MBD5 MEX3A B3GNT3 FLOT2 NPFFR2 OR8H3 MUTYH ZBP1 ZNF132 PAK1 RIPOR1 GPHA2 SEC14L5 GRIN2D PLP1 CCND2 DOCK3 AURKB PRRC2A CCT8L2 MLH3 PPP3CB ADAP2 PMP2 ZNF318 BAZ1A RHOD TRIM28 KIF27 POMGNT1 OR52N5 ZNF573 RASA4 SLC38A3 RAB3C ZNF473 PALD1 SNRNP70 MYCL ZNF696 KRT34 MOAP1 RPL3L MEOX1 SLCO1B1 TECTA MAPK8IP1 BTNL8 ATP1B2 CAMK2D ARIH1 RRBP1 MAP1LC3A COIL ZNF235 GYPB TOX THOC1 MAGEA10 PCK1 VASP VCAN MSTN ESS2 AHSP GSPT1 CAMK2B SLC2A3 TMEM151B ERBB3 TP53I11 RAB39B TPP1 PGLS NDC80 TNKS TST TLX1 NOD1 NCOA1 SPTLC2 PITX3 NFXL1 TBXAS1 DMRT1 ACTL7A MTIF3 B3GAT3 SOX12 TSC1 USP4 UBE3A TXLNG ZNF324 BCL7C DUSP12 TTF1 DENND3 PPP1R26 FMNL1 ERP27 GTPBP3 NOSTRIN MCL1 CXXC1 LHFPL2 ZNF432 FOXA1 CST1 CENPU SRSF1 EXOSC8 MEIS1 MYORG PLEKHG2 BCR ZNF397 RHOV METTL2B PTPN13 ZNF225 IL1RN BLTP1 FDX2 ZNF107 POU3F2 HDDC2 PML PHF14 GPRC5B NKRF MAPKAP1 EPHA7 MED13 SREBF1 CYP11B1 CROCC TIGD7 ADAM19 C3orf62 CHST10 FGB PJVK IL33R CIZ1 GP2 TRA2B NOTCH1 KCTD20 OAZ3 TCF4 SIX5 SLC12A3 INSM1 MCTP2 CORO6 THAP9 PPME1 IRF8 COX20 ID4 ZNF20 BAG5 CD177 INHBB MNX1 ALPI DCUN1D2 LILRA1 RTF1 SHH AMT AP2B1 CBS FASTKD5 PRKDC RIPK2 SLC5A8 CRYBB3 EDEM2 KRT8 PCDHGA8 ZNF790 TET2 TCOF1 SPMIP4 ARPC1A RBBP4 RRP15 MORC2 OXTR KNL1 NOS1AP SLC17A2 GTF2E1 HEATR6 PHF20L1 ACYP2 ALG13 MILR1 SUSD6 NOVA1 MYH13 NFIA ELF3 DGKG CRYBG2 SKA1 C22orf31 EMSY ZAR1 NKAIN1 CYP46A1 PAFAH1B3 TFAP2A UNC13D LAMC3 ABCG5 CHRM5 CRMP1 IFITM3 VENTX TOGARAM1 GPSM2 RNF38 TEC CHD7 UBL3 CAV2 HTATSF1 DPH3 CDH24 GHRH TRMT11 RCOR1 HES1 RPL39L GMEB2 ARHGEF10L FAM117B APEX2 TRIP6 LMNB2 SACK1A VIPR2 PIK3R2 EEA1 EHMT2 EFNA2 NHSL1 SLC24A5 NAPA PCDHB4 NFKB1 SRSF2 PRMT3 KAT2A WASF1 CD40 WNT1 KDELR2 CLK2 NUMA1 PEDS1 CMA1 CD1C H2BC15 ARHGAP35 VPS54 SLC44A1 PI4KB CBARP IRF4 B3GALT1 WNK1 GPR12 UPK3B SLC2A1 PRG2 MAGEF1 HAPLN4 SARDH SOX2 MARK1 LAPTM4B EMP3 KLF1 BRD7 GIPC2 HAUS2 SMO ASXL1 FZD2 SALL3 HOOK2 TRMT61A TAF6L MEOX2 LRRC17 ZNF549 CILP RIPOR2 CDH16 RASAL1 IL17A SFRP4 TRIM68 DDN TMEM50B TMEM145 ATP6V0E2 ZNF682 KLHL18 PROM1 PPM1E DUOXA2 EXTL3 PRKRIP1 ZNF8 ZNF174 IRX4 CAMTA2 HMGN5 SSNA1 PAXBP1 ADAM12 UBXN4 ZFP2 PRSS21 QKI RBFA NKAIN4 LRFN4 HOXB2 APOL5 ZNF805 DESI1 PDGFA AKT1 OLR1 CD86 ZNF84 CA12 ZNF471 INHBE PXMP4 NFIB NEK6 MYO15A MRGPRX3 BRD2 KLHL36 SEC16A C1QL1 TFAM PLAUR DNA2 LIMCH1 MMRN2 TENM4 GJA5 SNRPE PRDM10 SAMD14 MYH10 ZNF552 TONSL PRPF38A OR11A1 NR2E3 F13B HDHD5 IFT80 SCRN3 CHRNA3 QSER1 ADRB1 YOD1 SYNE2 HOXD10 CYP26B1 SPDEF PDPR RNF126 MTHFR RIC3 CLDN9 FOXP3 WDR19 GANAB CRYAA PMEL RAD9A NAGS ZNF140 SCRIB FFAR1 ZNF14 DCT LHFPL1 DIDO1 ASXL2 CDYL LIF HNRNPA3 EDAR DCHS1 DKK4 TWF2 CNTFR NASP RIN1 SMOX CITED1 KLHL7 SLC26A7 GREB1 AAMP MPHOSPH8 SMAD5 DERA GPHN KLK13 CYTH1 GALR1 ABCD1 BCLAF1 TP53INP1 TSPYL2 TMIGD1 GPT2 ZNF211 HTR5A CCDC177 MYO3A FNBP1L KCNK1 FAM241A ZNF404 CDHR1 GMPR PAK5 VOPP1 SLC35F6 TH GET3 ELN ZNF441 PSG9 RASL10A ELL DPEP3 PIPOX GALNT7 IFNA2 NELFA GPR101 APPBP2 FRAS1 KLF15 L3MBTL1 BLK STRN4 IGSF5 NAB1 RAB14 ZNF395 IL2RG NTN3 REV3L DLGAP1 SENP3 PFN2 DMAP1 POU4F1 KRT14 FOXN4 KANK3 DEPDC1B ELOVL2 VPS37D ARHGAP21 HMBS SOX17 ZNF331 NOTUM ZNF502 WDR6 CCPG1 STIM2 MYT1 TREX2 SMG7 NOP53 HAUS5 PUM2 MAPT USP42 PSMD1 COMMD3 NUP160 SLC7A1 HIBCH UBTF PSD4 CTSG FMNL2 ZNF134 LRRTM2 CD163 NRXN1 TACC1 ZSCAN9 ACAD8 GP5 SLAMF1 FAM120C SUPV3L1 KIF21B ABO DCAF6 ZNF266 GAD2 ORM1 VPS37A GOLGA2 CIB2 TAF1 CD37 HLA-G HEYL DND1 EXTL2 ATXN3 KL ZBTB5 ZNF417 ACTL6B AKAP9 TMUB2 CLCF1 CTAGE6 CASKIN1 MED16 DAB2IP PNISR EOGT OMD SULT2A1 LILRA2 H1-3 SOCS1 GPR4 FBXL17 MCF2L2 TBX5 VEGFA ZFP36 APBA2 CORO7 NXPH4 DYRK1A CSF1 HOXC4 H2AP CDC42EP5 POLA2 KBTBD3 CDC14B ALG12 SIRT7 CSNK2A1 ZNF181 BMI1 NR3C2 DIRAS1 TENT2 GCDH EBI3 PRC1 CAPN10 INPPL1 CDKN2A LIN7B RBAK PAX2 TSPAN12 MDM4 VLDLR PDCD1 CGREF1 NDC1 DNAJB8 MAMLD1 H3C10 ZNF224 FOXN1 SPATC1L LPCAT1 C5AR1 FOXN2 SPHK2 AMH LYSMD4 ZNF638 ZNF284 CHD1 TESMIN LY6G5C ZNF578 IGFBP2 TGFB1I1 ZNF177 NAGLU ANKS1A NR0B1 CENPN MKNK2 RARG KRR1 ZNF550 ASB6 ZNF160 CYP2A6 BTN2A1 ZNF585A KCNS1 NCF2 ZNF329 TTYH1 NR2C1 SIAH1 DHPS XYLT2 RETN LRP6 PRLH PRR4 LEPROTL1 ANKS3 ZNF711 LPGAT1 SLC13A1 NOP56 CBLC NKIRAS2 STAR GOLGA1 CEACAM1 SAFB CEBPE TNRC6B HTRA2 KDR CEBPG F11 CEP68 DRD4 TLE2 EN1 OLIG1 KRT32 ECM1 CD70 ZNF606 SPINT2 SLC7A11 ZCCHC14 EMID1 HRH1 TAS2R14 KLK10 CRACD HNRNPLL GBP1 GNAZ U2AF2 SPPL2A EDEM3 DHRS3 DNAJC11 NEDD4L RAPSN MYOD1 PSME3IP1 FCHSD2 PCSK7 H3C1 RASSF8 PRKCSH ADRA1B A1CF ATP10D ELP3 RNF185 SELENOS TSHR EMP1 PLSCR3 THAP2 MYH2 NEUROG1 ASCL1 SATB2 GAL3ST1 MAPK1IP1L SIN3A C19orf18 TOR1AIP2 BPTF FXYD6 RNF115 CPQ AZU1 PRKD1 MTUS2 TMEM38B MCUB ZNF283 AREL1 L1CAM CHD8 EPS15 TOM1L1 FCF1 ANKFY1 OR2T12 DENND6A TRIM24 SOX21 ZNF556 PARG TM4SF5 FOXC2 C11orf68 CCNC AASDHPPT CKMT1A SNRNP200 ZNF136 IKZF4 NUTF2 CD151 EFNA5 SIPA1L3 PCSK5 SOCS2 SIRPA PAGE4 CD247 CST6 EBF3 DCLK2 GPATCH1 AHDC1 YWHAE BICRA MXI1 TECPR2 ZKSCAN7 KIF1B PER3 NIBAN1 ATP2A1 ADAMTS2 FBXL6 WFIKKN1 SPAG5 CORO1A ERO1A DEF6 CHEK2 CBX7 TAS2R10 MAP3K10 KCTD15 TRPA1 PRICKLE2 LMX1A GRPR UGT2B11 RAB11FIP3 GZMK USP12 SS18L1 CDK5RAP1 ATXN1 FBXL12 SPEN ATP6AP2 HAX1 TAOK2 CADM1 FAM174A BABAM1 CCNF ZNF24 HEATR1 CARTPT ERCC5 ABCB1 MRPL32 TFCP2 TBX1 CDH20 SRPRA PRPF6 SKIL ZNF239 TMEM97 ZNF652 TCAF1 HEY2 NDUFA13 KCND2 CAMSAP2 MYO1D LUC7L ZKSCAN8 CLK4 C4BPB DDRGK1 MAPRE1 TNFRSF13C MASTL GLT8D1 CYYR1 POMT2 SLC27A2 AK2 BEST1 DUSP28 MAPKAPK2 ALOXE3 POGLUT3 ARHGAP33 CXCL12 EFS GCNT4 ANXA9 KAT7 PDHA2 NR5A1 ALX1 SIN3B LRRC37B OR1D4 SLC30A7 HOXA10 ADAM2 OPRPN GEMIN7 ZBTB20 KIAA1586 SMG1 TRAF4 TGOLN2 NCLN RAD51D UCN2 CHD5 TOPBP1 ZNF763 FAM186B C20orf144 BICD2 SMARCB1 KHDC4 EN2 CCDC136 WARS1 ZNF528 HMHB1 HP1BP3 PAF1 CHD2 LEAP2 GNGT1 TLE5 CEP164 PCF11 RUSF1 DRD2 DPF2 FUT2 BLM MAMDC4 PCDHB9 GLI2 FCGBP ZNF133 HUNK MYO1F NUP50 ADGRA3 MFNG DPPA4 FOXA2 TMEM135 HTR7 HSF1 CASKIN2 MTARC2 MRS2 COX6B2 BTG3 PPP5C RBL2 OR2AG1 RBM4 NOL10 CCDC191 CDC6 TEF PLD2 NNT TIGD1 FGFR4 ZNF426 KCTD12 SYNC VPS33B KRT15 FOXE3 RASSF4 JDP2 ACTN3 TNFSF12 TCF25 H1-10 GPM6B NUP62 ZNF419 MKRN3 IKZF1 CDK17 BAIAP3 AQP2 ZNF222 LSM14A UCHL5 LIN28B ERCC4 F9 CLTB RAB35 CLIC1 ATXN2 TERT TEP1 ACTN4 HOXB5 CACNA1E BET1 ADRA2C MICAL3 TRAPPC9 SERINC3 BAIAP2L1 LTBP3 HHEX ASAP3 EPN1 PNPLA8 YTHDC1 PLEKHM2 MYDGF PSD2 PSMD10 PPP4C TPM4 OSGEPL1 FRS3 SMC2 A2M MAZ SIX1 SHC2 MRPL34 ST3GAL2 CRELD1 GNG4 AGXT SP4 SPMIP5 FBXL8 RSPH6A ING5 PRICKLE1 RPP40 VPS4A FGF22 CSNK1G1 IER5L ARID5B DAPK3 GRB7 NFYB
